Paper: PMC10941028
Gene lists read by software from the paper's tables and supplementary files (Rummagene). Names were converted to human gene symbols, whatever the organism studied; row order is not kept.

Column: fendo-15-1294819.nxml-Table_3-Studies
Genes (5): ACE, DSPP, FDPS, KCNIP3, MAP6
